Paper: PMC9168057
Gene lists read by software from the paper's tables and supplementary files (Rummagene). Names were converted to human gene symbols, whatever the organism studied; row order is not kept.

Column: mmc22.docx-0-gene_symbol
Genes (33): ALOX12 ALOX12B ALOX15 ALOX15B ALOX5 ALOX5AP ALOXE3 COX10 COX11 COX14 COX15 COX17 COX18 COX19 COX20 COX4I1 COX4I2 COX5A COX5B COX6A1 COX6A2 COX6B1 COX6B2 COX6C COX7A1 COX7A2 COX7B COX7B2 COX7C COX8A COX8C MT-CO1 MT-CO2

Column: mmc22.docx-1-Supplemental_Table_S1_continued_1
Genes (26): LTB LTB4R LTB4R2 LTBP1 LTBP2 LTBP3 LTBP4 LTBR PTGDR PTGDR2 PTGDS PTGER1 PTGER2 PTGER3 PTGER4 PTGES PTGES2 PTGES3 PTGFR PTGFRN PTGIR PTGIS PTGR1 PTGR2 PTGS1 PTGS2
